Source: Rummagene, which extracts columns of genes from supplementary tables. Genes are given as human symbols even where the study used another organism, and not in the table's order.

Genes (35): ABI1 ABL1 ACSM3 ACVR2B ARAP1 ARHGAP35 BCR BTK CBL CDK3 CKMT1A CTTN DYRK1B ENO2 GAB1 GSK3B INPPL1 ITSN2 MAPK1 MAPK14 MPZL1 NOA1 PDHA2 PDLIM5 PIK3R2 PRP4K PSMA2 PTPRA SSBP1 TFRC TYK2 VASP VAV1 WAS WASL
Column: pone.0121833.s008.xlsx-Table_S3-Unnamed_2
Caption: but one of the most robust losses of phosphorylation was seen for MAPK1 pY187 (**S3 Table**)  Phosphotyrosine peptides from K562 ctrl vs. K562 RIN1 knockdown.(XLSX)  Click here for additional data file

Paper: PMC4374917
